Source: Rummagene, which extracts columns of genes from supplementary tables. Genes are given as human symbols even where the study used another organism, and not in the table's order.

Genes (9): C7 C4A C2 C6 C3 ID1 C5 C12orf57 C9
Column: pone.0100385.s001.xls-Table_S1-Table_S1_Automatic_annotation_table_generated_from_the_Annotation_Module
Caption: a more complete annotation of their data (for an example and more details see **Table S1**)  Automatic annotation table generated from the Annotation Module. (XLS)  Click here for additional data file

Genes (15): PHF1 CIRSR CDC42 ARHGAP33 PRDX3 PTN RELB NEK9 ANKRA2 RBBP6 ATF4 RPS7 PRAM1 TRIP4 ERCC6L2
Column: pone.0100385.s001.xls-Table_S1-Unnamed_1

Genes (14): PTN ATF4 CDC42 RELB ARHGAP33 RPS7 ERCC6L2 PRDX3 ANKRA2 NEK9 CIRSR TRIP4 PRAM1 RBBP6
Column: pone.0100385.s001.xls-Table_S1-Unnamed_2

Paper: PMC4065059
